Paper: PMC8660110
Gene lists read by software from the paper's tables and supplementary files (Rummagene). Names were converted to human gene symbols, whatever the organism studied; row order is not kept.

Column: Table1.DOCX-0-Genec
Caption: Click here for additional data file
Genes (7): CD22, HECW2, MTRES1, SEMA3A, TIGD5, VSIG4, XK

Column: fgene-12-735454.nxml--Gene_name
Caption: In total, we identified 3,371 differentially methylated m**6**  Top ten reduced methylation peaksAPCDD1FAT1ALDH1B1COL6A3ALDH1A3ATMINCENPTPKD1P6-NPIPP1MYO10TFPI
Genes (9): ALDH1A3, ALDH1B1, APCDD1, ATMIN, CENPT, COL6A3, FAT1, MYO10, TFPI
